Gene lists read by software from the paper's tables and supplementary files (Rummagene). Names were converted to human gene symbols, whatever the organism studied; row order is not kept.

Genes (2333): AAR2 AARS2 AASDHPPT ABCA3 ABCB10 ABCC1 ABCF1 ABCF2 ABHD17B ABHD17C ABHD2 ABI2 ABL1 ABL2 ABRAXAS2 ACACA ACAD8 ACBD3 ACLY ACOX1 ACOX3 ACTR1A ACTR5 ACTR8 ACVR1 ACVR1B ACVR2A ADAM10 ADAM19 ADAR ADAT1 ADCY6 ADD1 ADD2 ADGRB3 ADGRL1 ADGRL3 ADNP ADNP2 ADO ADSS2 AFAP1 AFF4 AFTPH AGFG1 AGK AGL AGO2 AGO4 AGPAT1 AGRN AGTPBP1 AHCTF1 AHDC1 AIFM1 AIRIM AKAP1 AKAP10 AKAP13 AKAP17A AKAP8 AKAP9 AKT1 ALG13 ALG9 ALKBH4 ALKBH5 ALKBH8 AMBRA1 AMER1 AMER3 AMMECR1L AMOTL1 AMOTL2 ANAPC1 ANAPC7 ANGEL2 ANK2 ANK3 ANKFY1 ANKIB1 ANKLE2 ANKMY2 ANKRD11 ANKRD12 ANKRD13B ANKRD13C ANKRD17 ANKRD27 ANKRD28 ANKRD50 ANKS1A AP1B1 AP1G1 AP1M1 AP2A2 AP2B1 AP3D1 AP5Z1 APBA2 APC2 API5 APPBP2 APPL1 AQR ARB2A ARCN1 AREL1 ARF6 ARFGAP1 ARFGAP2 ARFGAP3 ARFGEF1 ARHGAP1 ARHGAP21 ARHGAP35 ARHGAP39 ARHGEF11 ARHGEF12 ARHGEF18 ARHGEF2 ARHGEF7 ARID1A ARID1B ARID2 ARID4A ARID4B ARIH1 ARIH2 ARK2C ARK2N ARL10 ARMC1 ARMC8 ARMH3 ARMH4 ARPIN ARSB ASAP1 ASAP2 ASB7 ASB8 ASH1L ASH2L ASIC1 ASTN1 ASXL1 ASXL3 ATCAY ATE1 ATF2 ATF6 ATF6B ATF7IP ATG14 ATG16L1 ATMIN ATN1 ATP13A1 ATP13A3 ATP2C1 ATP6V0A2 ATP8A2 ATP9A ATRN ATRX ATXN10 ATXN2 ATXN2L ATXN7 ATXN7L1 AVL9 AXIN1 AXIN2 B3GALT1 B4GALT3 B4GALT5 BAG5 BAG6 BAHD1 BANP BASP1 BAZ1B BAZ2A BBS1 BCDIN3D BCL2L1 BCL7A BCL9 BCL9L BCLAF1 BCLAF3 BCOR BCORL1 BCR BDP1 BFAR BICD1 BICD2 BICRA BICRAL BIRC6 BIVM BLMH BLOC1S6 BLTP1 BLTP2 BMI1 BMPR1A BMPR2 BMS1 BNIP3L BOD1L1 BPNT2 BPTF BRAF BRAP BRCC3 BRD1 BRD10 BRD2 BRD3 BRD4 BRD8 BRD9 BRF1 BRPF1 BRPF3 BRSK2 BRWD1 BSDC1 BTAF1 BTBD7 BTN2A1 BTRC BYSL C10orf88 C17orf100 C19orf12 C19orf44 C2CD3 C2CD5 C2orf69 C3orf70 C5orf22 C5orf24 C6orf47 C6orf89 CAB39 CABIN1 CABLES2 CACNA1B CACNA1E CACTIN CADM4 CAMSAP1 CAMSAP2 CAND1 CAND2 CANT1 CAPN1 CAPN5 CAPN7 CAPRIN1 CARF CARM1 CASC3 CASK CASP2 CASTOR2 CBFA2T2 CBL CBLL1 CBX4 CCAR2 CCDC117 CCDC120 CCDC137 CCDC177 CCDC186 CCDC43 CCDC6 CCDC93 CCDC97 CCNG2 CCNK CCNT1 CCNT2 CCNYL1 CCP110 CCSAP CCSER2 CD200 CDC42BPB CDC42EP3 CDH2 CDK11A CDK12 CDK13 CDK19 CDK5R1 CDRT4 CDV3 CELF1 CELF2 CELF3 CELF5 CELF6 CELSR2 CELSR3 CEP104 CEP170 CEP350 CEP41 CEP68 CEP85 CEP85L CEP97 CERS6 CGGBP1 CHAMP1 CHD2 CHD3 CHD4 CHD6 CHD8 CHD9 CHERP CHFR CHML CHMP7 CHUK CIAO1 CIC CIDEB CILK1 CIPC CIZ1 CKAP4 CKAP5 CLASP1 CLASP2 CLCN3 CLCN4 CLCN6 CLEC16A CLINT1 CLIP1 CLIP2 CLIP3 CLPB CLPTM1L CLPX CLVS1 CMIP CMTM1 CMTR1 CNEP1R1 CNNM2 CNNM4 CNOT1 CNOT2 CNOT3 CNOT4 CNOT6 CNOT6L COA7 COG3 COG8 COLGALT1 COPA COPB2 COPG1 COPG2 COPS7B CORO2B COX10 COX15 COX18 CPEB4 CPLANE1 CPSF6 CPSF7 CRACD CRAMP1 CRCP CREB1 CREBBP CREBZF CRK CRKL CRTC3 CS CSDE1 CSGALNACT2 CSK CSNK1A1 CSNK1D CSNK1E CSNK1G1 CSNK1G3 CSNK2A1 CSNK2A2 CSRNP2 CSTF1 CSTF2 CSTF2T CTBP1 CTC1 CTCF CTDP1 CTIF CTNND2 CTPS1 CTR9 CTTNBP2NL CUL1 CUL2 CUL4A CUL4B CUL5 CUL7 CYB5D1 DAGLB DAPK1 DAZAP1 DCAF1 DCAF10 DCAF12 DCAF17 DCAF5 DCAF7 DCAKD DCLK1 DCP1A DCP1B DCP2 DCTN4 DCTN5 DCUN1D3 DDB1 DDHD1 DDI2 DDX17 DDX19A DDX19B DDX21 DDX23 DDX3X DDX42 DDX46 DDX6 DEDD DENND4A DENND5B DEPDC5 DERL1 DFFB DGCR2 DGCR8 DGKD DGKI DHX16 DHX29 DHX30 DHX33 DHX34 DHX35 DHX36 DHX37 DHX38 DHX57 DHX8 DIAPH1 DICER1 DIDO1 DIP2A DIP2B DIP2C DIRAS1 DIS3 DIS3L2 DISP2 DIXDC1 DLG3 DLG5 DLGAP4 DLST DMXL2 DNAAF10 DNAAF9 DNAJB5 DNAJC11 DNAJC13 DNAJC14 DNAJC18 DNM1L DNMT1 DOCK4 DOLPP1 DOP1A DOP1B DPH1 DPYSL2 DPYSL4 DROSHA DSTYK DTX1 DTX3 DTX4 DUSP18 DVL3 DYM DYNC1H1 DYRK1A DYRK2 EAF1 EARS2 EDC3 EDC4 EDEM1 EDEM3 EDRF1 EFNA3 EFR3B EFTUD2 EGLN1 EHBP1 EHMT1 EHMT2 EI24 EIF2AK1 EIF2AK3 EIF2AK4 EIF2B1 EIF2B5 EIF2S3 EIF3A EIF3B EIF4E2 EIF4ENIF1 EIF4G1 EIF4G3 EIF4H ELAC2 ELAVL3 ELAVL4 ELF2 ELFN2 ELL ELOA ELOVL6 ELP1 ELP3 EMC1 EML4 EMSY ENOX1 EP300 EP400 EPC1 EPC2 EPG5 EPM2AIP1 EPRS1 EPS15L1 ERC1 ERCC3 ERCC4 ERCC6 ERCC6L2 ERGIC1 ERRFI1 ESCO1 ESS2 ETNK1 ETV3 EXD2 EXO5 EXOC2 EXOC4 EXOC6B EXOC7 EXOC8 EXOSC2 EXT2 EXTL3 EYA3 FAABTP FAF1 FAF2 FAM110B FAM117B FAM120B FAM131B FAM13A FAM13B FAM161B FAM168A FAM168B FAM171A1 FAM193A FAM20B FAM220A FAM222B FAM53C FAM8A1 FAM91A1 FAN1 FASN FAXC FBH1 FBRS FBRSL1 FBXL14 FBXL20 FBXO11 FBXO21 FBXO28 FBXO3 FBXO38 FBXO42 FBXO45 FBXO46 FBXW11 FBXW2 FCHO2 FCHSD2 FEM1A FEM1B FGD1 FGD4 FHIP1B FHIP2A FHL1 FHOD3 FKBP15 FKTN FLII FLVCR1 FNDC3A FNIP1 FNIP2 FOCAD FOXJ2 FOXJ3 FOXK1 FOXK2 FOXO3 FOXRED2 FRMD4A FRS2 FSCN1 FTO FTSJ1 FUBP1 FXR2 FXYD6 FYTTD1 FZR1 G3BP2 G6PD GABRA3 GABRB3 GABRG3 GAK GALNT2 GANAB GAPVD1 GARRE1 GARS1 GATAD2B GBF1 GCC1 GCN1 GDAP1 GDAP2 GDI1 GEMIN4 GEMIN5 GFPT1 GGA1 GGA3 GGNBP2 GID4 GID8 GIGYF2 GIT2 GLE1 GLG1 GLYR1 GMEB1 GMEB2 GMPPB GNA11 GNAO1 GNAQ GNB1 GNB4 GNE GNL1 GNPNAT1 GNPTAB GOLGA2 GOLGA3 GOLGA5 GOLM1 GOLM2 GOLPH3 GON4L GOPC GORASP2 GOSR1 GPAT4 GPATCH1 GPATCH2L GPATCH8 GPD2 GPHN GPN1 GPR107 GPR161 GPR173 GPRASP3 GRAMD4 GRB10 GRB2 GRIK5 GRIP1 GRK3 GRK5 GRM5 GRPEL2 GRWD1 GSDME GSE1 GSK3B GSPT1 GTF2A1 GTF2F1 GTF2H3 GTF2I GTF2IRD1 GTF3C1 GTF3C2 GTF3C4 GTPBP1 GTPBP2 GTPBP3 GUF1 GVQW3 GZF1 HAPSTR1 HARS2 HCFC1 HCFC2 HDAC4 HDAC6 HDLBP HDX HEATR5B HEATR6 HECA HECTD1 HECTD2 HECTD3 HECTD4 HECW1 HECW2 HELZ HERC1 HERC2 HERC3 HERC4 HERPUD2 HGS HGSNAT HIF1A HIF1AN HINFP HINT3 HIP1 HIPK3 HIRA HIVEP1 HK1 HLCS HLTF HMG20A HMGXB3 HMGXB4 HNRNPH2 HNRNPUL1 HNRNPUL2 HOOK3 HP1BP3 HPS3 HPS4 HS6ST1 HSDL1 HSPA4 HTT HUWE1 IARS1 IBTK ICA1L ICE1 IDE IFT140 IFT172 IFT38 IGF1R IGF2R IGHMBP2 IKZF4 IL17RD ILF3 IMMT ING1 INO80 INPP4A INPP5E INPP5F INPP5K INSR INTS1 INTS15 INTS3 INTS4 INTS5 INTS6 INTS9 IP6K1 IPO7 IPO9 IQCE IREB2 IRF2BP2 IRF2BPL IRGQ IRS1 ISG20L2 IST1 ITPKC IWS1 JADE1 JAKMIP2 JARID2 JMJD1C JMY JOSD1 JRK JRKL KANSL1 KANSL3 KAT14 KAT6A KAT6B KAT7 KATNAL1 KATNIP KBTBD2 KBTBD4 KBTBD6 KBTBD7 KCNA3 KCNA6 KCNQ2 KCTD10 KCTD20 KCTD5 KCTD7 KDM1B KDM2A KDM2B KDM3B KDM4A KDM4B KDM5A KDM5B KDM5C KDM6A KDM6B KHDC4 KHDRBS1 KHSRP KIAA0232 KIAA0408 KIAA0586 KIAA0753 KIAA1191 KIAA1549 KIAA1549L KIDINS220 KIF1B KIF21A KIF21B KIF2A KIF3B KIF3C KIFAP3 KLF11 KLF3 KLF7 KLF8 KLHDC10 KLHL11 KLHL12 KLHL15 KLHL18 KLHL20 KLHL22 KLHL26 KLHL27 KLHL28 KLHL36 KLHL42 KMT2A KMT2C KMT2D KMT2E KMT5A KMT5B KPNA1 KPNA3 KPNA4 KPNA6 KPNB1 KRAS KSR1 L1CAM L2HGDH L3MBTL2 LARP1 LARP4 LARP4B LARS1 LASP1 LATS1 LCLAT1 LDB1 LEMD2 LEMD3 LEO1 LETM1 LETMD1 LGALSL LHFPL4 LIG3 LIN54 LMBR1 LNPK LONP2 LONRF1 LPGAT1 LPIN2 LRCH3 LRIG2 LRP6 LRP8 LRPPRC LRRC20 LRRC37B LRRC41 LRRC47 LRRC59 LRRFIP1 LRRTM2 LSG1 LSM14B LTN1 LZTR1 MACF1 MACIR MACO1 MAEA MAGED1 MAGEE2 MAGEF1 MAGI2 MAGI3 MANEAL MAP1B MAP1S MAP2 MAP3K13 MAP3K2 MAP3K3 MAP3K4 MAP3K7 MAP4K3 MAP4K5 MAPK14 MAPK7 MAPKAPK5 MAPKBP1 MAPRE2 MAPT MARCHF4 MARCHF6 MARK1 MARK2 MARK3 MARK4 MARS2 MAST2 MAU2 MAX MBD1 MBD5 MBTPS1 MBTPS2 MCM3AP MDM2 MEAK7 MECP2 MED1 MED12 MED13 MED13L MED14 MED15 MED23 MED24 MED25 MED26 MED9 MEGF8 MEGF9 MEN1 METAP1 METTL13 MEX3C MFHAS1 MFN2 MGA MGAT3 MGAT5 MGRN1 MIA3 MICAL3 MICU1 MIDEAS MIDN MIEF1 MIER2 MKRN1 MKRN2 MLH3 MLLT1 MLLT10 MLXIP MMP16 MMS19 MNT MOB1B MOB3A MOCS3 MOGS MON1B MON2 MORC2 MORC3 MPRIP MRFAP1L1 MRPS27 MRTFA MSL1 MSL2 MSMP MTA1 MTCL3 MTDH MTF1 MTG2 MTHFD1L MTHFR MTHFSD MTMR1 MTMR12 MTMR2 MTMR3 MTMR4 MTMR9 MTNAP1 MTOR MTRFR MTSS1 MTUS2 MUL1 MVB12B MXD1 MYH10 MYO18A MYO9A MYSM1 MYT1L N4BP1 NAA25 NAA30 NAA35 NAA40 NADK NAIF1 NALF1 NAT10 NAV1 NAV3 NAXD NBAS NBEA NBPF1 NBR1 NCAM1 NCAN NCBP1 NCBP2 NCBP3 NCK2 NCKAP5L NCLN NCOA1 NCOA2 NCOA3 NCOA5 NCOA6 NCOR1 NDST1 NDST2 NEDD4L NEK1 NEK4 NELFA NEU3 NEURL4 NEXMIF NF1 NF2 NFRKB NFX1 NFXL1 NFYC NHSL3 NIN NIPBL NIPSNAP1 NKRF NLE1 NLGN2 NLGN3 NLN NMNAT2 NMT2 NNT NOC2L NOL4 NOL4L NOL6 NOL8 NOL9 NOLC1 NOM1 NOP14 NOP2 NOP9 NOVA2 NPAT NPEPPS NPLOC4 NPR2 NR2C2 NRBP1 NRDE2 NRF1 NRXN1 NSD1 NSD3 NSG2 NSMAF NSUN2 NT5C2 NTRK3 NUB1 NUDT10 NUDT3 NUFIP1 NUFIP2 NUMA1 NUMB NUP133 NUP153 NUP155 NUP188 NUP214 NUP50 NUP58 NUP62 NUP98 NUS1 NXF1 NYAP1 NYAP2 OCRL OGA OGFOD1 OGT OPHN1 ORC2 ORMDL3 OS9 OSBP OSBPL11 OTUD1 OTUD4 OXSR1 PABPC4 PACS1 PAFAH1B1 PAFAH1B2 PAK2 PAK5 PALB2 PAN3 PANK1 PANK3 PANK4 PANX1 PAPOLG PAPSS1 PAQR3 PARG PARP16 PARP6 PASK PATL1 PATZ1 PBRM1 PCBP1 PCDHA2 PCDHA4 PCDHB10 PCDHB12 PCDHB14 PCDHB15 PCDHB16 PCDHB2 PCDHB3 PCDHB5 PCDHB6 PCDHGA2 PCF11 PCGF3 PCIF1 PCM1 PCMTD2 PCNX1 PCNX3 PCSK7 PCYOX1 PCYT1B PDCD11 PDCD6IP PDCD7 PDE12 PDE4D PDE4DIP PDHA1 PDIK1L PDP2 PDPK1 PDS5A PDS5B PDSS2 PDXDC1 PDZD8 PELO PELP1 PEX1 PEX13 PEX26 PEX5 PFAS PFKFB4 PGAP1 PGBD3 PGS1 PHACTR4 PHAX PHC1 PHC2 PHC3 PHF12 PHF13 PHF2 PHF20 PHF20L1 PHF21A PHF3 PHF8 PHKA2 PHKB PHRF1 PHTF2 PI4KB PIAS1 PIAS2 PIAS4 PICALM PIGG PIGM PIK3C2B PIK3C3 PIK3CA PIK3CD PIK3R2 PIKFYVE PIP4K2B PIP5K1A PJA1 PKNOX1 PLAA PLCG1 PLCL2 PLEKHA5 PLEKHA8 PLEKHM3 PLPP6 PLXNA1 PLXNA2 PLXNA3 PML PMS2 PNMA1 POFUT1 POFUT4 POGK POGZ POLDIP3 POLG POLR1A POLR1B POLR2D POLR3A POLR3B POLR3C POLR3D POLR3E POM121 POM121C POMK PPIL2 PPM1F PPME1 PPP1R10 PPP1R12A PPP1R15B PPP1R8 PPP1R9A PPP2R1A PPP2R2D PPP2R5D PPP2R5E PPP4R3A PPP6R2 PPP6R3 PPRC1 PRCC PRDM10 PRDM2 PRDM4 PREP PRKAA1 PRKAB1 PRKAB2 PRKAR2A PRKAR2B PRKCI PRKDC PROSER1 PRP4K PRPF4 PRPF40B PRPF8 PRPSAP1 PRR12 PRR14L PRR3 PRRC2A PRRC2B PRRG3 PRUNE1 PSMD1 PSMD11 PSMD2 PSMD3 PSMD5 PSME4 PSMF1 PSPC1 PTEN PTGFRN PTGIS PTK2 PTPN1 PTPN21 PTPN23 PTPN9 PTPRD PTPRF PTPRS PUM1 PUM2 PURG PVR PWWP2A PWWP3A PXMP4 PYGB PYGO1 PYGO2 QRICH1 R3HCC1L R3HDM2 RAB11B RAB14 RAB2B RAB35 RAB39B RAB3D RAB3GAP2 RAB9B RABEP1 RABGAP1L RABGEF1 RAD17 RAD23B RAD50 RAD54L2 RAE1 RAF1 RAI1 RALGAPA1 RALGAPA2 RALGAPB RALGDS RALGPS1 RANBP10 RANBP2 RANBP3 RANBP6 RANBP9 RAPGEF1 RAPGEF2 RAPH1 RASA1 RASAL2 RBAK RBBP5 RBFOX2 RBL2 RBM10 RBM14 RBM15 RBM15B RBM18 RBM19 RBM22 RBM23 RBM26 RBM27 RBM28 RBM33 RBM4B RBMXL1 RBSN RC3H1 RC3H2 RCOR1 RCOR3 RDH11 RELCH REPS1 RERE RESF1 RETREG3 REV1 REXO4 RFC1 RFX1 RFX7 RGP1 RGS12 RIC1 RIC8A RIC8B RICTOR RIF1 RIMKLB RIMOC1 RLIM RNASEH1 RNF10 RNF111 RNF121 RNF144A RNF145 RNF146 RNF150 RNF168 RNF169 RNF185 RNF19B RNF20 RNF214 RNF216 RNF24 RNF34 RNF38 RNF4 RNF40 RNF41 RNF44 RNGTT RNMT RNPEP RNPS1 ROBO2 RPAP1 RPE RPGRIP1L RPIA RPL7L1 RPRD1B RPRD2 RPS6KB1 RPS6KC1 RPTOR RPUSD4 RRAGC RRN3 RRP1B RSAD1 RSBN1L RSF1 RSPRY1 RTF1 RTL10 RTL6 RTL8B RTN1 RTN4 RUBCN RUFY3 RUNDC1 RUSC1 RUSC2 RXRB RYBP SACS SAFB SAMD8 SANBR SAP130 SAR1A SARM1 SART3 SBF2 SBK1 SBNO1 SCAF4 SCAF8 SCAI SCAMP1 SCAP SCAPER SCARB2 SCFD2 SCO1 SCYL2 SCYL3 SDAD1 SEC14L1 SEC16A SEC23B SEC23IP SEC24A SEC24B SEC24C SEC24D SEC31A SEC61A1 SEC63 SECISBP2 SEL1L SEMA4C SEMA4F SENP5 SENP6 SENP7 SEPTIN3 SERAC1 SERTAD2 SESTD1 SETBP1 SETD1A SETD1B SETD2 SETD5 SETDB1 SETX SF1 SF3A1 SF3B2 SF3B3 SF3B4 SFMBT1 SFXN1 SFXN3 SGTA SH2D3C SH3BP5 SH3BP5L SH3GL1 SH3PXD2B SHOC2 SHPRH SIK2 SIMC1 SIN3A SIN3B SIPA1L3 SIRAL2 SKI SKIC3 SLAIN2 SLBP SLC11A2 SLC12A6 SLC16A14 SLC16A2 SLC17A5 SLC22A23 SLC23A2 SLC25A25 SLC25A30 SLC25A36 SLC25A46 SLC25A51 SLC30A4 SLC30A5 SLC35A3 SLC35B4 SLC35C1 SLC35D4 SLC35E1 SLC35E2B SLC35E3 SLC35F1 SLC37A3 SLC38A1 SLC38A2 SLC38A7 SLC39A6 SLC39A7 SLC39A9 SLC43A2 SLC4A8 SLC67A2 SLC6A15 SLC71A1 SLC7A1 SLC7A6 SLC7A6OS SLC9B2 SLF2 SLIT1 SLTM SLX4 SMAD1 SMAD2 SMAP1 SMARCA2 SMARCA4 SMARCAL1 SMARCC2 SMARCD1 SMCHD1 SMCR8 SMG1 SMG6 SMG7 SMG8 SMPD3 SMPD4 SMU1 SMURF1 SMYD4 SMYD5 SNAPC3 SNAPC4 SND1 SNIP1 SNRK SNRNP200 SNX12 SNX19 SNX27 SNX29 SNX30 SOCS7 SON SORBS2 SOS1 SOS2 SP4 SPAG9 SPATS2 SPECC1L SPEN SPIN1 SPIN3 SPIRE1 SPIRE2 SPOP SPPL3 SPRING1 SPTAN1 SPTY2D1 SRC SRCAP SREBF2 SRF SRGAP2 SRGAP2B SRGAP3 SRPK1 SRPK2 SRRM1 SRRM2 SRRM4 SS18L1 SSBP3 SSH1 SSH2 ST3GAL2 ST6GAL1 STAM STAM2 STARD7 STAU1 STAU2 STIM2 STIP1 STK35 STK4 STK40 STOX2 STRADA STRBP STRIP1 STRN3 STRN4 STT3A STX6 SUDS3 SUFU SUGP2 SUN1 SUPT20H SUPT5H SUPT6H SURF6 SUSD1 SYMPK SYNC SYNRG SZT2 TAB1 TAB2 TAB3 TACC2 TADA1 TADA2A TADA2B TAF1 TAF2 TAF4 TAF5L TANC2 TANGO6 TAOK1 TASOR TASOR2 TATDN2 TBC1D10B TBC1D14 TBC1D16 TBC1D22B TBC1D23 TBC1D24 TBC1D25 TBC1D2B TBC1D30 TBC1D5 TBCD TBCEL TBCK TBL1XR1 TBP TCAF1 TCERG1 TCF20 TCF4 TCOF1 TDRKH TECPR1 TENT4A TENT4B TERF2 TERF2IP TET2 TET3 TFCP2 TFG TFIP11 TGFBRAP1 THRAP3 THUMPD1 TIAL1 TIMP2 TLK2 TM9SF3 TM9SF4 TMCC1 TMED8 TMEM121B TMEM127 TMEM131 TMEM167B TMEM169 TMEM170B TMEM181 TMEM184C TMEM185A TMEM192 TMEM201 TMEM209 TMEM213 TMEM245 TMEM248 TMEM43 TMEM63B TMEM81 TMF1 TMOD3 TMUB2 TNFAIP1 TNKS TNKS2 TNPO2 TNPO3 TNRC18 TNRC6A TNRC6C TOMM20 TOMM70 TOP1 TOP3A TOP3B TOPBP1 TOPORS TOR1A TOR1B TOX4 TP53BP1 TPP2 TPR TRAF6 TRAF7 TRAK1 TRAPPC10 TRAPPC11 TRAPPC12 TRAPPC8 TRAPPC9 TRIM2 TRIM27 TRIM32 TRIM33 TRIM35 TRIM46 TRIM68 TRIO TRIP12 TRMT44 TRO TRPC4AP TRRAP TSC1 TSC2 TSC22D1 TSC22D2 TSEN2 TSNARE1 TSPAN5 TSPYL4 TSPYL5 TSR1 TSSK2 TSTD2 TTC17 TTC19 TTC21B TTC3 TTC39C TTC4 TTC9 TTF1 TTI1 TTL TTLL12 TTLL5 TTYH3 TUB TUBGCP2 TUBGCP3 TUBGCP4 TUFT1 TUG1 TULP4 TUT4 TUT7 TWNK TXLNA TXLNG TXNDC16 TXNRD1 TYW1 TYW2 U2AF2 U2SURP UAP1 UBA1 UBA5 UBA6 UBAP2 UBAP2L UBE2G1 UBE2G2 UBE2H UBE2J1 UBE2O UBE2R2 UBE2Z UBE3A UBE3B UBE3C UBE4A UBE4B UBFD1 UBIAD1 UBN1 UBP1 UBQLN1 UBQLN2 UBQLN4 UBR1 UBR2 UBR4 UBR5 UBR7 UBTD2 UBTF UBXN2B UCK2 UGCG UGGT1 ULK2 UNC13B UNC79 UNK UNKL UPF1 UPF2 UPRT URB1 URB2 URGCP USB1 USF3 USP10 USP13 USP19 USP20 USP21 USP22 USP24 USP30 USP31 USP33 USP34 USP35 USP37 USP38 USP42 USP47 USP48 USP49 USP7 USP9X UTP14A UTP14C UTP23 UTP25 UVRAG VAC14 VARS1 VCF1 VCP VCPIP1 VEZT VGLL4 VHL VIPAS39 VKORC1L1 VLDLR VMA12 VMA22 VPS13B VPS13C VPS16 VPS18 VPS26B VPS26C VPS33A VPS33B VPS35 VPS37A VPS39 VPS45 VPS4A VPS52 VPS53 VPS8 VTI1A WAC WAPL WASF1 WASHC5 WBP11 WBP1L WDFY1 WDFY3 WDR11 WDR20 WDR26 WDR3 WDR33 WDR35 WDR36 WDR37 WDR4 WDR44 WDR47 WDR48 WDR5 WDR55 WDR59 WDR6 WDR77 WDR81 WDR82 WDTC1 WIZ WNK2 WNK3 WRNIP1 WWP2 XAB2 XIAP XKR7 XPNPEP1 XPO4 XPO5 XPO6 XPO7 XXYLT1 YEATS2 YKT6 YLPM1 YME1L1 YOD1 YTHDC1 YTHDC2 YTHDF1 YTHDF2 YTHDF3 YWHAG YY1 YY1AP1 ZBED4 ZBTB11 ZBTB17 ZBTB2 ZBTB21 ZBTB22 ZBTB24 ZBTB25 ZBTB26 ZBTB35 ZBTB38 ZBTB39 ZBTB40 ZBTB43 ZBTB44 ZBTB49 ZBTB8A ZBTB9 ZC3H11A ZC3H13 ZC3H14 ZC3H18 ZC3H3 ZC3H4 ZC3H6 ZC3H7A ZC3H7B ZC4H2 ZCCHC14 ZCCHC2 ZCCHC8 ZDHHC17 ZDHHC18 ZDHHC3 ZDHHC5 ZDHHC7 ZFAND5 ZFAT ZFC3H1 ZFP1 ZFP28 ZFP30 ZFP62 ZFP64 ZFP69B ZFP82 ZFP90 ZFP91 ZFR ZFTA ZFX ZFYVE1 ZFYVE26 ZFYVE27 ZFYVE9 ZHX1 ZKSCAN1 ZKSCAN2 ZKSCAN3 ZKSCAN4 ZKSCAN5 ZKSCAN8 ZMIZ1 ZMIZ2 ZMYM2 ZMYM3 ZMYM4 ZMYND11 ZMYND8 ZNF12 ZNF132 ZNF134 ZNF135 ZNF136 ZNF142 ZNF146 ZNF148 ZNF154 ZNF160 ZNF17 ZNF174 ZNF175 ZNF18 ZNF182 ZNF189 ZNF2 ZNF202 ZNF207 ZNF211 ZNF212 ZNF213 ZNF221 ZNF224 ZNF229 ZNF23 ZNF236 ZNF248 ZNF25 ZNF263 ZNF264 ZNF274 ZNF275 ZNF280D ZNF281 ZNF282 ZNF304 ZNF317 ZNF318 ZNF319 ZNF324 ZNF329 ZNF331 ZNF333 ZNF33A ZNF33B ZNF341 ZNF343 ZNF346 ZNF347 ZNF362 ZNF37A ZNF384 ZNF397 ZNF398 ZNF407 ZNF41 ZNF418 ZNF426 ZNF430 ZNF436 ZNF44 ZNF440 ZNF445 ZNF45 ZNF451 ZNF454 ZNF462 ZNF470 ZNF473 ZNF48 ZNF490 ZNF496 ZNF500 ZNF506 ZNF507 ZNF510 ZNF512 ZNF512B ZNF517 ZNF518B ZNF526 ZNF527 ZNF529 ZNF532 ZNF543 ZNF549 ZNF550 ZNF554 ZNF558 ZNF562 ZNF568 ZNF570 ZNF574 ZNF584 ZNF585B ZNF589 ZNF592 ZNF594 ZNF595 ZNF598 ZNF605 ZNF609 ZNF611 ZNF615 ZNF616 ZNF623 ZNF629 ZNF638 ZNF641 ZNF646 ZNF652 ZNF655 ZNF667 ZNF689 ZNF696 ZNF697 ZNF699 ZNF71 ZNF710 ZNF711 ZNF721 ZNF737 ZNF74 ZNF740 ZNF746 ZNF747 ZNF749 ZNF764 ZNF770 ZNF773 ZNF776 ZNF777 ZNF778 ZNF780A ZNF780B ZNF786 ZNF79 ZNF791 ZNF8 ZNF827 ZNF835 ZNF84 ZNF862 ZNRF1 ZPR1 ZRANB1 ZSCAN12 ZSCAN2 ZSCAN21 ZSCAN23 ZSCAN25 ZSCAN29 ZSCAN32 ZSWIM3 ZSWIM4 ZSWIM5 ZSWIM6 ZSWIM8 ZXDB ZXDC ZYG11B ZZEF1 ZZZ3
Column: 12264_2021_770_MOESM4_ESM.xls-Top-Unnamed_1
Caption: Supplementary file 4 (XLS 4802 KB)

Paper: PMC8783018 (part 3 of 9)
